Paper: PMC7545057
Gene lists read by software from the paper's tables and supplementary files (Rummagene). Names were converted to human gene symbols, whatever the organism studied; row order is not kept.

Column: Table_1.doc-0-Gene_symbol
Caption: within GO and KEGG categories for pathways or terms across lactation stages (Supplementary Tables S7–**S10**)  DEGs involved in lactose metabolism among different stages of lactation (GO and KEGG databases)  Click here for additional data file
Genes (19): AGPAT1 DEGS1 EBP EHHADH FABP3 FABP4 FABP5 FASN GPAM HADHA LIPA LTA4H NDUFAB1 NMT1 PEMT RNPEPL1 SCD SERPINA3 TECR

Column: Table_1.doc-1-Gene_symbol
Genes (17): AP2M1 ARF1 ARF4 CHMP2A CHMP4A CLTA COPA RAB11B RAB1A RAB25 RAB5C SDHD SEC61A1 SEC61G SSR4 VAMP8 YKT6

Column: Table_1.doc-2-Gene_symbol
Genes (16): AACS ACAA1 ACAA2 ACADL ACADS ACADSB ACADVL ADIPOQ CPT1A CPT1B CROT EHHADH LYPLA2 PLB1 SLC27A1 SLC27A5

Column: Table_1.doc-3-Gene_symbol
Genes (18): CH25H DEGS1 ELOVL1 ELOVL5 FASN HLCS HSD17B12 LPL MECR MSMO1 NDUFAB1 NR1H3 PRKAB1 PRKAG1 SC5D SCD STK11 TECR

Column: Table_1.doc-4-Gene_symbol
Genes (13): ACAA2 ACADL ACADM ACADS ACADSB ACAT1 ACOX1 ADH1A ALDH1A1 CPT1A CPT1B EHHADH GCDH

Column: Table_1.doc-6-DEGs_symbol
Genes (62): ABCA6 ACD ADCY9 APP ARHGDIA ARL5A ATP1B1 ATXN3 BCAM BCL10 BPTF BRD2 CALD1 CBL CD22 CD34 CD58 CHPF CPXM1 DNAJC16 EIF2AK2 ENPEP EPHA1 ETV3 EVPL EXOC7 EXT1 FOXO3 GABRA1 GZMH H2AC25 HADHB HDAC7 HMGN3 ICMT IGSF8 IMPDH1 KCTD6 LAG3 LEF1 LNPEP MARK1 MUTYH PCGF5 PCSK5 POLG PRMT2 PRODH RAB27B RUNX1T1 SDC1 SIRT7 SPSB3 STAM SYK TCF7L2 TFE3 TRIM3 TUBG1 UCK1 XRCC3 ZSCAN2

Column: Table_1.doc-7-DEGs_symbol
Genes (45): ABCF2 ARPC1A ARPC3 ASIP ATP6V1E1 AVP CAPNS1 CDIPT CDON CLN3 DCTN2 DDA1 DNAJC1 DYNLL1 DYRK1A E2F5 EHD2 EIF3F GMNN GPAT3 GSK3A HGS ITPK1 KCNJ8 MAP2K1 MARCHF2 MORF4L2 MSN MUTYH MYL2 NGLY1 PECAM1 PIGT PRSS8 RAB7A RBBP7 RND1 RORA SEMA3F SLC17A5 SPTB THBS1 TMPRSS11D UBE2L3 USP36

Column: Table_1.doc-8-DEGs_symbol
Genes (32): ADCY3 ADM APBB1 APEX1 CAPN7 CARS1 CDC37 CHAF1B DMPK FBXO6 FKBP9 GPAT3 HARS1 HSF1 IGF1 MARCHF2 MLKL MYH1 NGLY1 NR2C1 PDP1 PSMA2 RORA SLC16A1 SMARCAD1 SNCAIP STAT5A TARS1 TJAP1 USP36 WDR20 YWHAZ

Column: Table_1.doc-9-DEGs_symbol
Genes (14): AHCY B4GALT5 BATF HSCB IL6R JUNB KDM3A MAP4K4 MDH2 NAGA RAPGEF1 RNF138 SERPINE1 SIN3A

Column: fgene-11-00878.nxml--Gene_symbol
Caption: and vesicular transport with GGA, SRPRB, AP4S1 having the greatest number of correlated genes (**Table 4**)  Significant node DEGs involved in intracellular trafficking, secretion, and vesicular transport in the KOG databaseGGASRPRBAP4S1DNAJC13CHMP3SGK1EXOC3AP2A1DNM1ABCB7VAMP5RAB5AVAMP7ACOT8RAB4B
Genes (7): ADGRG2 GJB2 GZMH ITGA11 MYB MYSM1 ZSCAN20

Column: fgene-11-00878.nxml--Gene_name
Genes (14): ABCB7 ACOT8 AP2A1 AP4S1 CHMP3 DNAJC13 DNM1 EXOC3 RAB4B RAB5A SGK1 SRPRB VAMP5 VAMP7
